Paper: PMC6323697
Source: Rummagene, which extracts columns of genes from supplementary tables. Genes are given as human symbols even where the study used another organism, and not in the table's order.

Column: 13287_2018_1087_MOESM2_ESM.xlsx-Supporting_Data_for_Figure_2A-Symbol
Caption: The Illumina bead array-generated transcriptomes of the lines E3, C4ELS5.1, C4ELS5.5, C4ELSR**2**  Table S2. Illumina-based microarray data on fBAT and SAT cells and the hES cell-derived clonal embryonic progenitor cell lines E85, E3, C4ELS5.1, C4ELS5.5, C4ELSR2, NP88, and NP110 in progenitor state (Ctrl) or differentiated for 14 days in (BMP4, Rosi, T3, CL). Calculation of mean RFUs in control (CTRL) and differentiated conditions for each line used in support of Fig. 2a (sheet 2) and Fig. 2b (sheet 3) are shown. Values less than 130 RFU were considered to be background signal. (XLSX 11511 kb)
Genes (35): TBX1, HCLS1, TFAP2A, ISLR, PALMD, CDH6, HGF, TAC1, HOXB2, DIO2, MYH11, SLC7A2, NTNG1, SLC7A14, HOXC4, TSHZ2, EYA4, LHX8, CFD, SLC1A3, HOXA5, CLDN1, DLK1, ADORA1, DPT, ITGA1, HOXA2, PCDH10, ZIC2, COX7A1, PITX1, FOXF2, RELN, HEPH, IL13RA2

Column: 13287_2018_1087_MOESM2_ESM.xlsx-Supporting_Data_for_Figure_2B-SYMBOL
Genes (34): SLC2A5, LEP, AGPAT2, PCK1, ALDH1A3, CIDEA, ACACB, PRDM16, UCP1, GHR, PNMT, ELOVL6, PLA2G2A, ORM1, ACSS2, SCNN1A, SYN2, CKMT2, HEPACAM, INPP5J, LPL, LIPE, ACSL5, ITIH1, LDLR, CEBPA, THRSP, GPAM, AACS, CITED1, PECR, KCNK12, COL9A2, CIDEC
